Paper: PMC10004585
Source: Rummagene, which extracts columns of genes from supplementary tables. Genes are given as human symbols even where the study used another organism, and not in the table's order.

Column: molecules-28-02181.nxml--Atom_3
Caption: well as regions sensitive to other molecular interactions. The computed charges are listed in **Table 6**  The B3LYP-computed Mulliken atomic charges (in a.u.) for HMDC2H2AH2BC6H6AH6BC1H1AH1C
Genes (5): C6, H1-2, C2, H1-1, H2BC21
